Gene lists read by software from the paper's tables and supplementary files (Rummagene). Names were converted to human gene symbols, whatever the organism studied; row order is not kept.

Genes (17): JAKMIP2 CDK4 ATG9B IL6R KLF2 HOXD10 HOXD11 TRIM29 IGFL2 CCL2 CDKN2A SOX18 CDK6 EGFR GAPDH PPARG IFI27
Column: 13577_2022_772_MOESM1_ESM.docx-0-Table_S1_Primers_used_in_this_study
Caption: Supplementary file1 (DOCX 2932 KB)

Genes (305): PAX8 MAP2K4 ARSI TMT1A FZD9 CD163 ALPP DRD2 BEST3 HMGCS1 AQP1 LHX9 CFAP95 KRT71 ZNF469 ACKR1 LRRC15 ATG9B ADCY8 GPRIN3 NFATC2 TAF4B ITGA2 CCRL2 NRIP3 ADAMTS9 LDHA RRAGD SESN3 RSPO3 TMEM233 SVEP1 H1-4 CCL3 TNNT2 NPFFR1 H3C2 LAMB3 PTPRR TBX10 RNASE10 CPXM2 UAP1L1 AKAP5 FRZB NT5DC4 PLEKHM1 PADI4 PLCB4 RARRES2 CRYAB FOXS1 THSD7A PI15 GGT5 HOXD10 HMGA2 SH2D5 H2BC11 UNC80 KLF2 CD22 PTGER3 GOLGA7B DCDC2C SLC28A3 TGFBR2 KCNH2 ENPP5 NAALAD2 ANKRD13B FGF5 HRK FIBIN PSG5 SYT8 DPP4 PLCE1 COL19A1 POTEM FBN3 IP6K3 KLHL26 SORBS2 MAP7 TGFBR1 ALOXE3 IRX6 HSPB2 IL13RA2 ARHGAP27 TEX14 KLHL21 TNS4 HS3ST6 ALDH1A1 GEM PDE7B TLL1 BASP1 ATP2B3 HOXD11 KLHL38 EVI2A IGFL3 UNC5A PAFAH1B2 IGFN1 C3AR1 REPS2 ANTXR2 FOSL1 KRT14 FAM180A PPP1R15A GPR20 TGFB2 EFHD1 SEMA3B SLC12A8 ESM1 FGF21 RCOR2 CD200 HMGCS2 SLC26A9 CLDN7 SCOC CD36 SHOC1 HRCT1 FZD8 H2AC6 SERF1B KLF15 POLR3K CCL2 BACH2 THBD AXL RBP4 ZNF554 CD177 LCP1 LIPG MMP3 MMGT1 HTN3 STMN1 MYOCD EPG5 DUSP5 RADIL JAKMIP2 MMP7 TREH DRC7 BPIFB4 ACKR3 GPR55 CAPSL PSG4 CRISPLD1 NEBL COL5A3 SLAMF7 GRIN2B MEOX1 GASK1A RASGRP4 AOAH LFNG ATP10A H4C4 IGFL2 DENND2A CCDC33 LGI3 TMEM255A ATOH8 ACTBL2 PRSS8 KRT5 ABCC9 ABCB5 DNAH3 BATF2 GPM6A CR2 EDN2 HR LY96 PDS5B LBH WNT7B NEK7 SPAAR FNBP1L FAM110D PPP2R2B ANXA8 NES CBLN4 CLIC3 SOX18 ASB18 H2AC13 RNASE7 TRPV2 HS6ST2 ACSM4 LSP1 CREB3L1 SIGLEC15 CD163L1 EPHB1 FRRS1L CNTN1 KCNU1 FGFR3 SHE CLVS2 INSYN2B NOS3 ZNF708 C3 MATN3 IL6R TRIM29 CCDC198 SIGLEC9 GPER1 DHRS9 AGXT SYNM PRR9 ISLR TBX5 VAV1 HMOX1 GRAP2 DGKI CDHR1 HMCN2 CAVIN2 SNCG RNF103-CHMP3 PPARG GNG2 SBSPON ADAM12 U2AF1 GULP1 C1QL2 TNFSF8 MATN2 RPL3L ANKRD2 HCN1 XKR3 P2RX6 SEMA3G EGFR PGCKA1 ARL14 TMEM132D TPRG1L CD34 ANXA10 IL1RAPL1 ACSBG1 LIFR TRIB1 MPZ RENBP DDX21 NTRK3 OLR1 TM4SF19 PDCD1LG2 MYCT1 ALOX5AP ZNF442 PNLIPRP3 LMTK3 TNNC1 TTC9B PATL2 ACSL5 SLITRK2 STRA6 CALHM3 EXOC3L2 SP140 G0S2 NDRG4 HTN1 MAP2K6 SCNN1A CENPQ LONRF1 IL15RA SMIM29 PSG6 NAA11
Column: 13577_2022_772_MOESM1_ESM.docx-2-Table_S3_Differential_abundance_of_mRNAs_Log2FoldChange_1_5_in_si-DUXAP10_U2OS_cells
Caption: Supplementary file1 (DOCX 2932 KB)

Paper: PMC9515053
